Paper: PMC11782977
Gene lists read by software from the paper's tables and supplementary files (Rummagene). Names were converted to human gene symbols, whatever the organism studied; row order is not kept.

Column: main.nxml-Table_2-Gene
Genes (21): ABCB6, ANGPTL3, ATP1A3, BAX, CCL4, CCL7, CDH1, CDH2, CDKN2A, CHRNA9, CYP27B1, EDNRB, GAPDH, JPH4, MCHR1, PDK4, SAA1, TMPRSS7, TNFSF11, TNNI3, VIM
